Paper: PMC8942499
Source: Rummagene, which extracts columns of genes from supplementary tables. Genes are given as human symbols even where the study used another organism, and not in the table's order.

Column: KCBT_23_2054243.nxml--Gene
Caption: U6 and GAPDH served as internal references for normalization. Primer sequences are listed in **Table 1**  The primer sequences for qRT-PCR in our studyGAPDHMT1FMT1GMT1HMT1XP65CyclinD1miR-376a-3pU6
Genes (5): GAPDH, MT1F, MT1G, MT1H, MT1X
